Source: Rummagene, which extracts columns of genes from supplementary tables. Genes are given as human symbols even where the study used another organism, and not in the table's order.

Genes (6): ADRA1A, C1QTNF1, RELN, TMEM65, PRSS55, HDAC4
Column: v1.xml-Table_2-Gene5

Genes (8): PRSS55, SCNN1B, RELN, RBBP6, COL4A3, OGFOD1, HUNK, SLC5A9
Column: v1.xml-Table_3-Gene3

Paper: PMC2990809
